Paper: PMC8800104
Gene lists read by software from the paper's tables and supplementary files (Rummagene). Names were converted to human gene symbols, whatever the organism studied; row order is not kept.

Column: mmc7.xlsx-Sheet1-Unnamed_2
Caption: in transcription and translation, and 13 have already been reported to bind to NP (**Supplemental Table S1**)  Supplemental Table S1Proteins identified by in-gel digestion and LC-MS/MS analysis of SARS-CoV-2 particles. For protein identification, peptides with a false discovery rate of less than 1% were used. Proteins identified in uninfected cells were considered as cellular contaminants and were subtracted from the proteins identified within the virus particles. *Count of PSMs (PSMs that have significant scores). **Proteins that have already been reported to bind to NP in BioGRID (https://thebiogrid.org/)
Genes (118): ABCC1, ACTR1A, ADSL, AKR1C1, ALDH1A1, ANXA5, ANXA7, ARF1, ASRGL1, ATP1B1, ATP6V1C1, ATXN10, BZW2, CACYBP, CALR, CAPN1, CAPN2, CAPZA1, CBR1, CCT2, CDC42, COPB2, CS, CTH, EEF1D, EEF1G, EIF3E, EIF3F, EIF4A1, EIF4A3, EPHA2, FH, GANAB, GNAI2, GOT1, H2AJ, H2BC12, HMGB1, HNRNPF, HNRNPK, HPRT1, HSP90AB1, HSP90B1, HSPA1L, LGMN, LSG1, MAT2A, MDH2, NHERF1, NUCLEOLIN, PAFAH1B1, PCNA, PEBP1, PFN2, PGK1, PHGDH, PMM2, PPA1, PRDX6, PSMA1, PSMA8, PSMC2, PSMD5, PSME1, PSME3, PYCR3, RAB1B, RAB2A, RAB5A, RAB8A, RACK1, RALB, RAN, RAP1B, RBBP7, RBMX, RPL10, RPL10A, RPL15, RPL18, RPL19, RPL22, RPL24, RPL26, RPL27, RPL27A, RPL29, RPL3, RPL30, RPL4, RPL5, RPL7, RPL7A, RPL9, RPS20, RPS24, RPS26, RPS3A, RPS6, RPS8, SEPTIN11, SNRPD1, SNRPN, SNX2, SOD1, SRP14, SUMO2, TPBG, TPI1, TUBB2A, TUBB3, TUBB4A, UBA52, UBE2D3, UBE2N, VAMP3, VIM, YWHAB

Column: mmc7.xlsx-Sheet2-Unnamed_5
Genes (13): LSG1, NHERF1, PSME3, RBMX, RPL10A, RPL19, RPL26, RPL29, RPL7A, RPS24, RPS3A, RPS6, RPS8
